Paper: PMC7016377
Gene lists read by software from the paper's tables and supplementary files (Rummagene). Names were converted to human gene symbols, whatever the organism studied; row order is not kept.

Column: mmc1.doc-2-ADAT2
Genes (20): ATM, BTG3, CREBL2, DOCK4, EXPH5, FRS2, HIF1A, KCMF1, LIF, MBNL1, NEDD4, PHC3, PTP4A3, RNF145, SIM2, STAM2, TRIB2, UBTD2, YWHAB, ZFP62

Column: mmc1.doc-2-ADD3
Genes (20): ATXN1, CRIM1, ENC1, F3, FRYL, HMBOX1, KCNJ2, LPP, MACIR, MBOAT2, NEDD9, PHF19, RAB5C, RORA, SLC12A6, TBPL1, TRIM2, USP24, ZBTB4, ZNF367

Column: mmc1.doc-2-AEBP2
Genes (20): ATXN2L, CADM2, CTDSPL, EPB41L1, GCLC, HMGCS1, KDM2A, LSM14B, MYLK, NR1H2, PHF2, RAB9A, RUNX1, SMAP2, TEX2, TIMCC, TRIOBP, VMA21, ZC3H12C, ZNF704

Column: mmc1.doc-2-ANKRD13C
Genes (19): BBX, CCND2, DAAM2, EPHA7, FAM3C, GIGYF1, HSF2, KDM5B, MAP3K1, NAA50, NR3C1, PRDM6, RABGAP1, SAR1A, SMG1, THBD, TRPC4, XYLT1, ZCCHC24

Column: mmc1.doc-2-ANKRD50
Genes (19): BEND3, CDK19, DICER1, ERI1, FBXL3, HCFC2, IRF2, KLHL20, MAP7D1, NACC1, PARD6B, PRKACB, RBBP8, SH3BP4, SOCS5, THBS1, TWF1, XYLT2, ZCCHC3

Column: mmc1.doc-2-ASXL2
Genes (19): BRWD3, CLCC1, DIP2C, ESR1, FCHSD2, HEATR5A, JMY, KPNA6, MAPK4, NCOA1, PDE4D, PTGFRN, RCOR1, SIK3, SORBS2, TNFAIP3, UBE2Z, YPEL5, ZFP36L1
